Paper: PMC13657374
Gene lists read by software from the paper's tables and supplementary files (Rummagene). Names were converted to human gene symbols, whatever the organism studied; row order is not kept.

Column: mmc2.xlsx-Supplementary_Data-Unnamed_23
Genes (47): ARRDC3, ATF7IP, BARX2, BRCA2, CCDC40, CCNE1, CDKAL1, CUX1, DUSP4, DYNC1I2, EBF1, EP300, EXO1, FGFR2, FOXI1, GATA3, INHBB, KCTD1, KLF4, KLF5, KLHDC7A, L3MBTL3, MAP3K1, MRPS18C, MYC, NF1, NRIP1, NTN4, OSR1, RCCD1, RIN3, RSBN1, SETBP1, TBX3, TCF7L2, TET2, TGFBR2, TLR1, TNFSF10, TNNI1, TOX3, TRIM27, TRPS1, WNT7B, ZBTB38, ZFP36L1, ZNF703

Column: mmc2.xlsx-Supplementary_Data-Unnamed_24
Genes (12): ESR1, FGFR2, FLACC1, IGFBP5, KLF4, MAP3K1, MRPS30, MYC, SLC14A2, TBX3, TNNI1, TOX3
